Paper: PMC7951111
Source: Rummagene, which extracts columns of genes from supplementary tables. Genes are given as human symbols even where the study used another organism, and not in the table's order.

Column: ACN3-8-534-s001.docx-0-Gene
Caption: SPMS (GML_Fpos) cases respect to controls (Fold Change > 2, P < 0.01; Fig. **S1**)  Figure S1. Gene expression analysis in post‐mortem tissue of MS patients. Figure S2. 3T MRI global outcomes correlations with CSF Nf‐L levels in MS patients. Figure S3. CSF Nf‐L levels is low associated with 3T MRI CTh of brain regions in MS patients. Table S1. Expression data of genes belonging to "Neuron part" cluster in GO analysis for Cellular Component (CC) (data obtained from Magliozzi et al.). Table S2. Hierarchical regression model performed to explain the amount variance of mean global CTh combining CSF PVALB and CSF Nf‐L  Click here for additional data file
Genes (13): CABP1, CADPS, KCNA1, KCNC1, LYNX1, MAP1B, NEFH, NEFM, NRG1, PVALB, SCN1B, VAMP1, VPS16
